Paper: PMC12132725
Gene lists read by software from the paper's tables and supplementary files (Rummagene). Names were converted to human gene symbols, whatever the organism studied; row order is not kept.

Column: JAH3-14-e040279-s001.pdf-0-Antibody
Genes (13): NCAM1 PTPRC CD4 CD19 CXCL13 CD68 CD27 CD38 CD8A CD14 CD24 IL7R FUT4
